Paper: PMC6160444
Source: Rummagene, which extracts columns of genes from supplementary tables. Genes are given as human symbols even where the study used another organism, and not in the table's order.

Column: 41439_2018_28_MOESM5_ESM.xlsx-Sheet1-Unnamed_8
Caption: public database (HGVD), and variants with allelic frequency <0.1% were selected (Table S3 and **S4**)  Table S4
Genes (1206): AARS1, ABCA3, ABCA4, ABCA8, ABCC1, ABCC12, ABCC6, ABCD1, ABCG2, ABO, ACADSB, ACAN, ACO2, ACOT12, ACOX2, ACTN3, ADAD1, ADAD2, ADAM29, ADAMTS13, ADAMTS2, ADAMTS20, ADAMTS5, ADCY2, ADCY6, ADGRB2, ADGRG2, ADGRG3, ADGRV1, ADM, AGAP2, AGAP3, AGBL5, AGMO, AGRN, AHCY, AHI1, AK9, AKAP11, AKAP3, AKR1D1, ALAS1, ALAS2, ALDH5A1, ALG2, ALKBH3, ALMS1, ALPK1, AMIGO2, AMOTL1, AMZ1, ANGPTL1, ANGPTL8, ANK1, ANKFY1, ANKLE1, ANKRD13B, ANKRD63, ANO7, ANO8, ANXA1, AP1M1, AP2A2, AP4B1, APC2, APEH, ARFGAP3, ARFGEF2, ARHGAP32, ARHGAP35, ARHGAP8, ARHGDIA, ARHGEF11, ARHGEF18, ARHGEF40, ARID1B, ARL15, ARL2, ARL6IP4, ARMC6, ARMCX2, ARMCX5, ARNT, ASAP3, ASIC2, ASPH, ASPM, ATAD5, ATL2, ATM, ATOH1, ATOSA, ATP2C2, ATP6V1B2, ATP6V1C2, ATP7B, ATPAF1, ATXN2L, ATXN3, ATXN7L2, AUTS2, AXL, B3GALT6, BACC1, BAIAP2L1, BARHL1, BAZ1A, BAZ2B, BBS9, BCAR3, BCL2A1, BCL2L12, BCLAF1, BCOR, BCORL1, BCR, BET1L, BICC1, BLTP1, BNC1, BOC, BOD1L1, BPIFC, BPTF, BRCA2, BRF1, BRME1, BRWD3, BSN, C12orf75, C12orf76, C16orf95, C1RL, C1orf167, C2CD4B, C2orf72, C5AR1, C6orf132, C8orf82, CABP5, CACHD1, CACNA1B, CACNA1C, CACNA1D, CACNA1F, CALCA, CALD1, CALN1, CAPN5, CARD8, CARNS1, CARS2, CASKIN1, CASKIN2, CBFA2T3, CC2D2A, CCDC136, CCDC15, CCDC157, CCDC185, CCDC25, CCDC40, CCDC77, CCDC88B, CCDC88C, CCDC92, CCKBR, CCM2L, CCN5, CCNT1, CD163L1, CD19, CD248, CDC14B, CDC27, CDC42BPB, CDC42BPG, CDCP1, CDH1, CDH22, CDK5RAP3, CDKN2AIP, CDKN2B, CDS1, CEACAM16, CECR2, CELSR3, CENPE, CENPQ, CENPX, CEP104, CEP295, CEP55, CFAP100, CFAP184, CFAP46, CFAP54, CFAP74, CFAP91, CGAS, CGREF1, CHD2, CHD3, CHN2, CIMIP2B, CIPC, CKAP2, CKAP4, CLCN7, CLDN5, CLEC10A, CLN8, CLSPN, CLTC, CLTCL1, CMTM2, CMTR2, CNNM1, CNOT11, CNOT2, CNOT6, CNRIP1, CNTN2, CNTNAP2, COBLL1, COL15A1, COL18A1, COL22A1, COL27A1, COL2A1, COL4A6, COL6A3, COL6A5, COL6A6, COL9A2, COL9A3, COMMD1, COPB2, COPZ2, COQ4, COQ6, COTL1, COX6A1, CPO, CPT1C, CPXM2, CRELD1, CRELD2, CROCC2, CRYBG3, CSF1, CSF2RB, CSMD2, CSNK1D, CSPG5, CTCFL, CTHRC1, CTNNA2, CTNND2, CTSF, CTSS, CUBN, CXCL14, CYB5R1, CYBRD1, CYFIP1, CYP11A1, CYP27A1, CYP2C9, DBX1, DCC, DCHS1, DCLK2, DCT, DCUN1D5, DDX17, DDX56, DECR2, DENND1C, DEPDC7, DGCR8, DGKZ, DHX35, DHX8, DIPK2B, DISP1, DLC1, DMKN, DMXL2, DNAAF3, DNAAF4, DNAAF5, DNAH2, DNAH5, DNAH7, DNAI1, DNAI3, DNER, DNLZ, DNM1, DNMBP, DOCK10, DOCK6, DOK4, DOP1A, DOT1L, DPP6, DPP7, DPYD, DRC10, DSCAM, DSG3, DSP, DUOX1, DUS3L, DVL1, ECE1, ECM1, EDC4, EDEM2, EEF1B2, EEFSEC, EFCAB14, EFCAB7, EFCAB8, EFHD1, EFNA2, EGF, EIF2AK1, EIF2S3, EIF4ENIF1, EIF4G1, EMILIN2, EMILIN3, ENC1, ENPP3, ENTPD2, EPG5, EPHA10, EPHA7, EPHB4, EPHX1, EPN1, EPS8L1, EPX, ERAP1, ERBB4, ERBIN, ERCC6, ERCC6L2, ERFE, ERMARD, ERN1, ERO1B, ERVFRD-1, ERVV-1, EXOC1, EXOC5, EYS, EZHIP, FAAH, FAM120C, FAM171A1, FAM184B, FAM186A, FAM221B, FAM53A, FAM76B, FANCM, FARSA, FASN, FASTKD1, FAT1, FBH1, FBLN1, FBN3, FBXL18, FBXL5, FCRLA, FCSK, FDFT1, FERMT2, FGA, FH, FHIP1A, FIG4, FKBP4, FLG2, FLRT1, FOXD1, FOXD2, FOXO6, FPR3, FRAS1, FREM3, FRMD1, FRMD4A, FRMD4B, FRMD8, FRY, FSIP2, FTSJ3, FUOM, FUT2, FXR1, G6PC2, GALNT11, GANAB, GAREM2, GATA4, GATAD2B, GBF1, GBX1, GCLC, GCSH, GFER, GGN, GHDC, GIGYF1, GIMAP6, GNA11, GNAS, GNPTG, GOLGA3, GOLT1A, GPATCH1, GPR153, GPR157, GPR176, GPR20, GPR21, GPR55, GPSM1, GRAMD1A, GRIA1, GRID2IP, GRIFIN, GRIN2A, GRIN2D, GRM6, GSDMB, GSE1, GSG1L, GSTM2, GUK1, GXYLT1, GZF1, GZMK, H2AC7, HACD1, HACL1, HAS1, HCK, HDAC11, HDGFL2, HEXB, HFM1, HGFAC, HHIP, HIF1A, HIGD2B, HIP1, HIVEP2, HK2, HMBOX1, HMCN2, HMGCLL1, HMGXB4, HOMER1, HRG, HS3ST3B1, HSF4, HSPA14, HSPB2, HTR3E, ICE1, IFT122, IFT81, IGF2R, IGFN1, IGSF10, IKZF4, IMPDH2, IMPG1, INF2, INHBC, INPP5J, IQSEC2, IRF1, ISLR, ITGA11, ITGB4, ITPKC, ITPRID1, ITPRID2, ITPRIP, ITSN1, IVL, JAG1, JMJD8, JOSD2, KANK3, KBTBD13, KCNF1, KCP, KCTD3, KDR, KIAA0319, KIAA1328, KIAA1614, KIAA1755, KIAA2012, KIF16B, KIF19, KIF1A, KIF25, KIF26A, KIF26B, KIF3C, KIF7, KLB, KLC1, KLK6, KLK7, KMT2B, KMT2D, KPNA4, KREMEN1, KRT18, KRT3, KRT35, KRT76, KRT86, KRTAP1-1, KSR2, KTN1, KXD1, LAMA5, LARP1B, LBP, LCA5L, LCLAT1, LCOR, LDHB, LDLRAD1, LENG9, LGALS8, LGI2, LGI3, LHCGR, LHX3, LILRA2, LIMA1, LINGO4, LIPT2, LITAF, LKAAEAR1, LMF2, LMLN, LMNTD1, LONP2, LOXHD1, LPIN3, LPXN, LRIG1, LRIT1, LRRC24, LRRK1, LRRN1, LRRTM3, LRTM3, LSM8, LTBP4, LTF, LTK, LY86, LYAR, LYPLAL1, M1AP, MACROD1, MAFA, MAGEC1, MAGED2, MAP3K6, MAP6, MAP7D2, MARCHF9, MARVELD3, MAST2, MBTPS1, MCF2, MCMDC2, MCPH1, MDGA2, MDN1, MED1, MED13, MED13L, MED16, MEFV, MEGF11, MEGF6, MEIOB, MEP1B, METTL18, MFF, MFHAS1, MFSD1, MFSD8, MIB1, MIGA2, MINAR1, MINK1, MLYCD, MMP8, MMS19, MN1, MNMIP1, MON2, MORC1, MOSMO, MOV10L1, MPHOSPH10, MPRIP, MROH2A, MROH5, MRPL23, MRPL3, MRPL42, MRPS7, MRTFA, MSH6, MSLN, MTCH2, MTCL2, MTG2, MTMR8, MTNAP1, MTO1, MTRR, MTSS1, MUC16, MUC19, MUC2, MUC3A, MUC5AC, MUC5B, MUC6, MYBBP1A, MYBPC2, MYCBP2, MYH15, MYH2, MYH3, MYH8, MYNN, MYO15A, MYO15B, MYO1B, MYO1F, MYO5B, MYO9B, MYOCD, MYOF, NAA10, NAALAD2, NACAD, NACC1, NALF1, NAV3, NBAS, NCBP3, NCCRP1, NCOA1, NCOA3, NCOA7, NDUFA9, NEB, NECAB2, NELFCD, NETO2, NFE2L3, NFIA, NHS, NIBAN1, NLGN2, NLRP13, NLRP4, NLRP5, NNT, NOD2, NOTCH3, NOXRED1, NPAS1, NPHP3, NRAP, NRDE2, NT5E, NUCB1, NUP205, NUSAP1, NXNL2, NXPE1, NYNRIN, OAS3, OAZ3, OBSCN, OPN3, OR10A3, OR10T2, OR1F1, OR1J2, OR2M4, OR3A1, OR3A2, OR4K5, OR4S2, OR51G1, OR52E6, OR56A1, OR5AK2, OR5B17, OR5H1, OR5M1, OR5M10, OR8G5, OR8H1, OR8I2, OR8U1, OR9Q1, ORAI1, ORC1, OSBPL6, OTOG, OTOP3, OTUB1, P2RX1, P2RX6, PAK3, PALS1, PAPPA2, PARL, PARN, PARP2, PARVB, PCCA, PCDH12, PCDH15, PCDHAC1, PCDHB10, PCDHB15, PCDHGA12, PCDHGA9, PCDHGB1, PCNA, PDCD4, PDE11A, PDE9A, PDGFRB, PDK2, PDZD7, PEAK1, PEBP4, PER2, PES1, PEX3, PEX5, PFKFB1, PFKFB4, PFKL, PGAP3, PHACTR2, PHF23, PHKA2, PIDD1, PIEZO2, PIGG, PIGZ, PINK1, PISD, PITPNM2, PITPNM3, PJA1, PKD1L1, PKMYT1, PLCH2, PLD1, PLEC, PLEKHA5, PLEKHA6, PLEKHG7, PLEKHN1, PLIN4, PML, PNCK, PNKP, PNLIPRP2, PNPLA2, POGLUT2, POLDIP2, POLI, POLM, POLQ, POLRMT, POU3F1, POU4F1, PPL, PPP1R13L, PPP1R15B, PPP1R1A, PPP1R1B, PPP1R21, PPP1R3E, PPP1R9A, PPP4R3B, PPP4R4, PRAC2, PRDM12, PRDM13, PRIM2, PRKCE, PRKCSH, PRKRA, PRMT8, PROC, PRPF40B, PRPF8, PRPH, PRR12, PRR14L, PRR36, PRRT2, PRSS12, PRUNE1, PSD2, PSKH1, PSMD1, PSMD14, PTH1R, PTP4A1, PTPN3, PTPRJ, PWWP2A, PYDC1, RAB2B, RAB44, RABGGTA, RAD51B, RADX, RALGAPA1, RAPH1, RAPSN, RASGRF2, RASGRP3, RASGRP4, RASSF5, RAX2, RBM5, RDH16, RECQL4, RERE, RET, REV1, REXO1, RFESD, RFX1, RFXANK, RGN, RGS14, RGS9, RHBDD2, RHBDF1, RIMS1, RLIG1, RMDN2, RNF123, RNF167, RNF20, RNF212, RNF216, RNPEPL1, ROBO3, ROBO4, ROS1, RP1L1, RPAIN, RPGRIP1L, RPIA, RPS6KA6, RPTN, RPUSD2, RPUSD3, RRAGD, RSPH6A, RTKN2, RUSC2, S100PBP, SACK1E, SACK1G, SACK1H, SANBR, SARDH, SART1, SASH1, SAXO1, SBF1, SCN7A, SCP2D1, SCRIB, SDC3, SDHC, SDS, SEC14L5, SEC16A, SEC24B, SECISBP2, SECTM1, SEMA6C, SERPINA4, SETD1B, SEZ6L2, SF3B4, SFXN2, SGK2, SHANK1, SHANK2, SHISAL1, SHISAL2A, SI, SIKE1, SIX5, SKA3, SKIDA1, SKOR2, SLC15A3, SLC22A15, SLC22A25, SLC25A12, SLC25A25, SLC25A42, SLC26A1, SLC26A2, SLC26A6, SLC26A8, SLC27A3, SLC28A1, SLC2A2, SLC2A6, SLC30A9, SLC33A2, SLC35B4, SLC35F6, SLC3A1, SLC47A2, SLC4A11, SLC71A2, SLC7A7, SLCO5A1, SLFN5, SLK, SLX4, SMAD9, SMCHD1, SMG5, SMG7, SMYD3, SMYD4, SNRNP27, SNRNP48, SNX24, SNX31, SNX6, SORL1, SOX15, SOX6, SP2, SPAM1, SPEF2, SPEG, SPEM1, SPG11, SPIRE1, SPMIP8, SPNS1, SPPL2B, SPRED3, SPRR1B, SPTB, SPTBN5, SREK1, SRP68, SSPN, SSTR1, SSTR2, ST6GAL2, STAB2, STARD3, STAU2, STEAP3, STK32A, STX19, STXBP5L, SUMF2, SUSD5, SVOP, SYBU, SYDE1, SYN2, SYNE2, SYNGR3, SYNJ1, SYT1, SYT11, SYT9, SYTL2, TAB1, TACC2, TACR3, TANC1, TARBP1, TARS2, TAS2R46, TATDN2, TBATA, TBC1D10B, TBC1D10C, TBC1D12, TBC1D19, TBC1D31, TBC1D32, TBC1D8B, TBC1D9B, TBCD, TBR1, TBX21, TCEANC2, TCERG1L, TCF4, TCFL5, TCOF1, TDG, TEKT2, TEKT3, TENT2, TENT5B, TESPA1, TEX101, TEX44, TGM5, THNSL2, THOC2, THOP1, TICRR, TIMM21, TIMM8B, TLE3, TLR1, TLR10, TLR2, TLR5, TLR6, TMC1, TMCO6, TMED4, TMEM117, TMEM127, TMEM131, TMEM132C, TMEM132E, TMEM150A, TMEM151B, TMEM154, TMEM176B, TMEM255B, TMEM272, TMEM33, TMEM39B, TMEM62, TMEM86B, TMOD2, TNFRSF19, TNFRSF25, TNK2, TOMM40L, TP53BP1, TPRX1, TRAF3IP3, TRANK1, TRAPPC10, TREM2, TREML2, TRIM25, TRIM37, TRIM67, TRIM7, TRPA1, TRPC6, TRPM3, TRRAP, TSLIG1, TSNAXIP1, TTLL11, TTN, TUBGCP6, TULP4, TUT1, TUT4, U2SURP, UBAP1L, UBN2, UBOX5, UBXN2A, UGCG, UMPS, UNCX, URI1, USP35, USP6NL, USPL1, UTP15, VAV1, VCAM1, VEGFB, VNN1, VPS13B, VPS13D, VPS35L, VSIG10L, VWA1, VWA2, VWDE, WDFY4, WDHD1, WDR12, WDR19, WDR3, WDR35, WDR37, WDR41, WDR6, WDR62, WDR7, WDR83, WDR89, WDR97, WIPI2, WNT1, WRNIP1, WTIP, WWC3, WWOX, XIRP1, XRCC5, XYLT1, XYLT2, YIPF1, YLPM1, YTHDF3, ZCCHC4, ZCWPW2, ZFHX3, ZFP3, ZFP37, ZFPL1, ZFTA, ZFX, ZFYVE26, ZIC5, ZMYND8, ZNF141, ZNF175, ZNF18, ZNF213, ZNF257, ZNF28, ZNF345, ZNF385B, ZNF429, ZNF496, ZNF521, ZNF532, ZNF549, ZNF564, ZNF569, ZNF573, ZNF644, ZNF678, ZNF700, ZNF704, ZNF737, ZNF77, ZNF777, ZNF790, ZNF791, ZNF8, ZNF80, ZNF816, ZNF844, ZNF85, ZNF880, ZSCAN32, ZSCAN5B, ZSWIM5, ZSWIM8, ZSWIM9, ZZEF1
